Paper: PMC12328180
Source: Rummagene, which extracts columns of genes from supplementary tables. Genes are given as human symbols even where the study used another organism, and not in the table's order.

Column: DataSheet1.docx-0-Gene_Name
Genes (20): EHMT1, ASH1L, KMT2E, SETD1A, SMYD3, SETD1B, NSD1, EHMT2, KMT2A, KMT2D, KMT2C, SUV39H1, SUV39H2, SETD2, SETDB1, SMYD2, SETDB2, KMT2B, DOT1L, SMYD1

Column: DataSheet1.docx-0-Gene_Name_1
Genes (20): PRMT2, SMYD5, NSD3, PRDM16, NSD2, PRMT1, KMT5B, PRMT3, EZH2, SETD3, EZH1, PRMT5, KMT5C, SETD7, PRMT7, PRDM2, CARM1, SETMAR, KMT5A, PRMT6

Column: DataSheet1.docx-0-Gene_Name_2
Genes (20): KDM3B, KDM4D, KDM6B, PRMT8, JMJD1C, KDM1A, KDM8, KDM2A, PRMT9, JMJD4, KDM3A, UTY, KDM4B, KDM4C, KDM1B, JMJD6, KDM6A, KDM4A, JMJD8, JMJD7

Column: DataSheet1.docx-0-Gene_Name_3
Genes (12): PHF8, HIF1AN, JARID2, HSPBAP1, KDM5C, HR, KDM5D, RIOX2, PHF2, KDM2B, KDM5B, RIOX1
